Paper: PMC12188290
Gene lists read by software from the paper's tables and supplementary files (Rummagene). Names were converted to human gene symbols, whatever the organism studied; row order is not kept.

Column: uxaf029.nxml-Table_2-SYBRgreen
Genes (15): BCL2L1 CD38 CDKN1A CDKN2A EFNB1 FOXO4 GLB1 LMNB1 NAMPT NOTCH3 PARP1 POLR2G RPLP0 SIRT1 TP53
